Paper: PMC3774610
Source: Rummagene, which extracts columns of genes from supplementary tables. Genes are given as human symbols even where the study used another organism, and not in the table's order.

Column: pone.0074950.nxml--Unnamed_0
Caption: (18%), BRAF (11%), KRAS (46%), PIK3CA (18%) and TP53 (17%) were found most frequently (**Table 3**)  Gene mutations per patient populationAKT1APCBRAFCTNNB1EGFRIDH1KRASMAP2K1MYCNRASPIK3CAPTENRB1RETTP53no mutation *
Genes (15): RET, CTNNB1, TP53, IDH1, RB1, APC, KRAS, PIK3CA, EGFR, MAP2K1, BRAF, MYC, AKT1, PTEN, NRAS
